Paper: PMC11144854
Gene lists read by software from the paper's tables and supplementary files (Rummagene). Names were converted to human gene symbols, whatever the organism studied; row order is not kept.

Column: Table1.xlsx-filter_variants-Gene_Symbol; Table2.xlsx-DX1616_22B26825873-Gene_Symbol
Genes (337): ABCA2 ABCA3 ABCC11 ABCC2 ABCD1 ABCD3 ACAD9 ACADSB ACSF3 ACTN2 ADAM22 ADAMTS18 ADAR ADGRV1 AGBL1 AHI1 AIFM1 AIRE AKR1D1 AKT1 ALB ALDH4A1 ALDH7A1 ALG12 ALOX5AP ALS2 AMER1 ANK2 APC APTX ASPN ATP2B2 ATP2B3 ATXN3 AURKA AXIN2 B9D2 BBS12 BEST1 BICRA BMPR2 BRDT BSCL2 CACNA1F CARMIL2 CC2D1A CC2D2A CCDC40 CCNO CDH15 CDK13 CDK5RAP2 CELSR2 CFAP251 CFAP91 CFHR5 CFTR CHAT CIC CIT CLP1 CNGB1 CNGB3 CNNM2 COG4 COL4A2 COL5A1 COL7A1 COL9A3 CR1 CRIPTO CRYBA4 CRYM CSF2RB CTSC DACT1 DALRD3 DCHS1 DCLRE1C DHPS DIS3 DNAH10 DNAH17 DNAH2 DNAJB11 DNHD1 DNM1 DNMT3A DST DYSF EBF3 ECM1 ENPP1 EPHX1 EPS8L2 ESPN EXOC8 EXTL3 EYS F5 FAM20A FANCD2 FANCG FANCM FAT2 FBXL3 FCHO1 FECH FGD1 FGF20 FGFR4 FH FKBP10 FLG FLG2 FLT4 FMN2 FN1 FREM1 FREM2 FSIP2 FTCD FUT3 GAA GATA4 GBF1 GDAP2 GFER GIPC3 GJB2 GLB1 GM2A GNPAT GP1BA GPD2 GPX4 GTF2H5 GXYLT1 HERC2 HESX1 HLA-B HMCN1 HOXA11 HOXC13 HSD11B2 HSP90B1 IDH3B IFITM3 IFT52 INF2 INPPL1 IREB2 IRF2BP2 ITGA6 ITK KCNT2 KDM5B KEL KIDINS220 KIF7 KLHL41 KMT2B KMT2D KRT1 KRT6A KRT6B LAMA1 LAMA2 LAMA5 LDB3 LDHB LOXHD1 LRP1 LTBP3 MACF1 MAP3K20 MC1R MED17 MEI1 MEOX1 MET METTL13 MGME1 MMP2 MNS1 MORC2 MPEG1 MSR1 MST1R MSTO1 MTHFR MUC5B MYH14 MYH6 MYL2 MYO15A MYO5B MYO9B NADK2 NDUFA10 NEB NECTIN1 NEK1 NEMF NIPBL NOD2 NOTCH3 NSF NTN1 NTRK1 OBSL1 ODAD2 OTOA OTOF OTOG PAPPA2 PAX7 PCDHGA1 PCDHGA2 PCDHGA3 PCDHGA4 PCDHGB1 PCDHGB2 PCK1 PCLO PDE8B PEPD PHOX2B PHYKPL PIBF1 PIEZO1 PIGG PIGO PIGT PIK3R2 PKD1 PLEC PLEKHG5 PMS2 POR POU3F3 PPA2 PRKDC PRKG2 PRODH PROKR2 PRPF31 PRPF8 PRR12 PRSS1 PSPH PTPN23 QARS1 QDPR RAB3GAP2 RANBP2 RERE RET RFX5 RHOH RIPK1 RYR2 SBF1 SCUBE3 SDHA SEC31A SEC63 SETX SFTPB SHANK2 SIPA1L3 SLC13A5 SLC26A8 SLC34A3 SLC45A1 SLC5A1 SLC5A5 SLC6A4 SMN1 SNTA1 SOBP SOX9 SPECC1L SPEN SPTA1 SRY STAG3 STK36 STOX1 STRC SYNE1 SYNGAP1 TBP TCF7L2 TCHH TCIRG1 TENM4 TENT5A TG TGM1 TIE1 TMEM132E TMEM63A TMLHE TNXB TOP6BL TPH2 TRIM37 TRIOBP TRPM1 TRRAP TSHZ1 TTC7A TTN TUBB3 TUBB8 TUBGCP2 TUBGCP6 UBE3B UMPS USH2A VPS41 VWF WDR4 WEE2 WNK4 WT1 XPC XYLT1 ZFHX2 ZFYVE26 ZIC2 ZNF335 ZNF407 ZNF423 ZNF469 ZNF687

Column: Table1.xlsx-filter_variants-Gene
Genes (173): ABCA2 ABCA3 ABCC11 ABCC2 ABCD1 ABCD3 ACAD9 ACADSB ACSF3 ADAM22 ADAMTS18 AGBL1 AIRE ALDH4A1 ALOX5AP APTX ATP2B2 ATP2B3 ATXN3 AURKA AXIN2 BICRA BRDT CARMIL2 CC2D1A CCDC40 CCNO CDH15 CFAP251 CFAP91 CFHR5 CIC CIT CLP1 CNGB1 CNGB3 CRIPTO CRYBA4 CRYM CSF2RB DACT1 DALRD3 DHPS DNAH10 DNAH17 DNAJB11 DNHD1 ECM1 EPHX1 EPS8L2 EXOC8 EXTL3 EYS FAM20A FAT2 FBXL3 FCHO1 FECH FGFR4 FLG2 FSIP2 FTCD FUT3 GBF1 GDAP2 GFER GIPC3 GM2A GPD2 GPX4 HMCN1 HOXA11 HOXC13 HSD11B2 HSP90B1 IDH3B IFITM3 IREB2 IRF2BP2 ITK KCNT2 KEL KMT2B KRT6A KRT6B LAMA5 LDHB LOXHD1 LRP1 MACF1 MED17 MEOX1 METTL13 MGME1 MMP2 MNS1 MPEG1 MSR1 MST1R MSTO1 MUC5B MYO15A MYO9B NECTIN1 NEMF NSF NTN1 NTRK1 ODAD2 OTOA OTOG PAPPA2 PAX7 PCK1 PCLO PEPD PHYKPL PIBF1 POU3F3 PRKDC PROKR2 PRPF31 PRPF8 PRR12 PTPN23 QDPR RANBP2 RFX5 RHOH SBF1 SCUBE3 SEC63 SFTPB SHANK2 SIPA1L3 SLC26A8 SLC34A3 SLC45A1 SLC5A1 SLC5A5 SNTA1 SOBP SPEN STK36 STOX1 STRC TCF7L2 TCHH TENM4 TENT5A TGM1 TIE1 TMEM132E TMEM63A TMLHE TOP6BL TRIOBP TRPM1 TSHZ1 TUBB8 TUBGCP2 TUBGCP6 UMPS VPS41 WEE2 WNK4 XPC ZFHX2 ZFYVE26 ZNF335 ZNF407 ZNF469 ZNF687

Column: Table1.xlsx-exon_cnv-OMIM_Gene
Genes (30): ADAMTSL2 ANAPC1 C4A CCL3L1 CEL CFHR1 CR1 DOCK3 GYPA HBA2 HLA-B HLA-DQA1 HLA-DRB1 HP KIR3DL1 KRT6C LOC102724197 NCF1 NEB OPN1LW OPN1MW OTOA PMS2 SMN1 SORD STRC SVIL TMLHE UGT2B17 ZP3

Column: Table1.xlsx-large_cnv-OMIM_Gene
Genes (8): COL11A2 COL7A1 CYP2D6 FBN1 GRAP KIR3DL1 MUC5B TRIOBP
